Source: Rummagene, which extracts columns of genes from supplementary tables. Genes are given as human symbols even where the study used another organism, and not in the table's order.

Genes (360): MT-ND5, UBE3C, NUFIP2, ARHGAP17, RPS17, PHPT1, ZNF804A, THADA, EIF4G3, MEIS2, NUDT5, MTAP, PTPN2, CUX1, SUPT5H, STK3, SNRPF, CYB5A, ARHGAP24, UBE2E3, IKZF3, ATP5PF, CAMKMT, PCGF5, WDR70, TNFAIP8, KMT2C, HERC2, GMDS, SLA, MIB2, DGKG, IRF4, CFLAR, HSP90B1, TRAF3, TRA2B, MTDH, NFKBIZ, NDUFS5, GPI, TLK1, ENTPD1, GRHPR, DENND1A, RAPGEF1, HNRNPAB, NCALD, CDKAL1, NME1, TNF, PAK2, SCFD2, CORO1B, ATP5MC2, AFF3, SRP14, KCNQ5, SEC61B, MT-CO3, MRPL12, SLC25A26, SLC2A5, PPIB, RPS27A, MT-ATP6, POLR2L, PMM2, STAT3, CHD9, DLG1, PEBP1, NAPSA, EXOC4, GAPDH, ATP13A3, U2SURP, CNR2, ELOB, TXNL4A, MICAL3, CCDC88A, RAD51B, CXXC5, SMS, RSBN1L, PPP2R5C, CBLB, LDHB, SNRPE, RPL35, TPM2, CMSS1, ZEB2, OLA1, AHR, SPAG9, STMN1, RERE, SIT1, PLBD1, RNF213, ASXL1, RPL7, HCST, USP34, RABGAP1L, FKBP5, MCOLN2, EML4, DDX21, TNFRSF13B, ATP1A1, GOT2, TGS1, PPP1R14B, RPLP0, MDH2, DNAH2, COTL1, MT-ND1, EZH2, NDUFB4, FBXW5, CCND2, MT2A, MTHFD2, CD82, TESC, MZT2A, RPL28, MT-ND2, ATP9B, ARB2A, LDHA, ACTG2, AP2S1, ZFAT, EPHB1, EML6, ERCC6L2, ATP5MC3, PLCG2, S100A4, MBP, BTF3, GSK3B, POLR2H, RPS15, LRCH3, GTF3A, FAF1, PRCP, RPL22, RPL13A, UBAP2, RASGRF1, HIVEP1, NIBAN3, ECE1, RBIS, RANBP1, CENPP, IQSEC1, TCF4, SRSF10, CDK12, RPS5, DNAJC2, EIF4G1, TUBA1C, PCF11, CYTH1, EHMT1, FBL, RPS24, SLC9A7, PA2G4, PUM3, NUP210, IMMP2L, SERTAD2, EEF1B2, QTMAN, FARS2, TRAPPC10, MT-ND4, SOD1, RUNX1, NSD1, GNB1, PRDX6, ANXA2, SRM, GSTP1, PRKCB, CARD11, RPS8, CD44, TXNL1, KCNAB2, FCRL3, DOCK2, NDUFC2, FHIT, CCNL1, ASH1L, MAPKAPK2, OSBPL10, SLC38A2, HCK, RPL35A, PRKCE, SPIDR, INTS6, COX5A, TOMM5, MT-ATP8, RRBP1, ATF5, RSRC1, ERH, PITPNC1, PRDM15, HSPE1, VPS13B, CAMK4, RPL24, ACBD6, CD247, SQOR, MT-CYB, RPS18, KIAA1217, PPA1, NOP58, PHACTR2, RPL14, COX7B, DOCK10, MT-CO1, TFRC, CHMP7, HIVEP3, SNRPD2, ANKRD33B, ZNRF1, RPL36A, PRKDC, PAICS, HNRNPC, MT-CO2, TBL1XR1, CCDC141, SLC39A11, RPLP2, ERC1, HELLS, SP100, RPS19, MYO1D, UQCRH, VAV3, NSD2, AP3S1, VPS4B, PIM2, RGS10, CAMK2D, ETV6, RBPJ, SSBP1, EIF4A3, INPP5F, TIMCC, FCRL2, STAG1, DSTN, HADH, TXN, EHD1, TBC1D22A, S100A6, NDUFB3, LPCAT1, RPS16, BEX3, RPL12, NFATC1, VMP1, GZMB, UPF2, ZNF609, RPS2, TTN, NAA50, RPS7, SLC2A13, CCDC50, FUT8, SYNE2, CASK, RPL5, NME2, PRMT1, ATP5MC1, FABP5, ENO1, MRPL3, COMMD10, FCRL5, BZW2, XXYLT1, BATF, MSI2, RHEX, DTX1, YBX1, POLR2I, SMYD3, HINT1, NUDT4, NFKBID, SUCLG2, PTPN1, BID, MNAT1, FAM162A, DECR2, IGF2BP3, CCDC88C, NFATC2IP, SENP5, PPP1R15A, UBE2E2, MIF, PARL, GMPS, THOC7, PTPRJ, SET, ZNF407, DYNC1H1, MT1X, WDPCP, NOP56, DRC9, PCNP, RABL6, NPM1, NENF, SOX5, SIPA1L3, ANKRD11, SAE1, SSR3, VAV2, RPL17, GTSF1, VOPP1
Column: BNEO_NEO-2024-000304-mmc1.xlsx-Supplemental_Table_4-Unnamed_17

Genes (581): TG, TSHZ2, THUMPD3, SND1, ENOSF1, EIF2S3, ATF5, FKBP11, MSI2, FAM50A, AP4B1, BCAT1, COPB2, TMEM243, ALDH18A1, MAGED1, PPP1R2, ATP13A3, GLG1, IPO7, CBLB, MYO1D, EDRF1, HCK, LRRFIP2, SEC61G, EBI3, SLC25A36, NLRC5, USP48, GPI, SLC25A5, HLTF, AP3S1, QPCT, KLF13, UCHL5, RNF168, SRP14, SMYD3, ATP5PF, NEK7, SLC1A4, PRPS2, RAD51B, MAP3K13, AIFM1, CACYBP, FAM162A, OAS1, VCF2, FHIT, EIF1B, MRPS21, PFDN6, TIMMDC1, ZNF608, SH3BP5, MSL3, ANKRD10, LAX1, SQOR, KLHL6, TRAP1, VPS8, MANF, COX5A, ZNF460, RPL32, ANKRD33B, PRKX, CALU, TNFRSF13B, MBD2, GCSH, S100A6, LDHB, RPS27L, DENND2D, TMEM258, DSTN, ITGAE, ANXA5, KLHL24, MEIS2, TRNT1, SH3TC1, SLC35H1, LPCAT1, ZFAT, NAA10, TXN, PLP2, CYB5R2, ACAA2, HDIP1, UBE2E3, ST6GAL1, CTSA, NUP210, CD63, P4HB, MAGT1, SMYD2, TCEAL8, HCST, COPG1, NSMCE1, RPL14, DNAJC19, CDK5RAP3, ATP6AP2, DUSP2, NUDT5, FABP5, PDLIM5, SLA, SRPRB, SSR3, NBDY, PIM2, FBXO10, STT3B, SLMAP, PARP1, JAGN1, ABHD3, TPI1, SMARCC1, PAM, COX7B, IRF4, CTNNB1, EML6, GSK3B, RNF213, CCDC191, MTLN, ARMCX2, SIKE1, MYL6B, NT5DC2, AP1S2, PRKAR2A, NMD3, ZEB1, PKM, PPFIBP2, TRANK1, YBEY, PTPN1, TIMM17A, IDE, GRAMD1B, ANXA2, RAP1A, CASP8, FMC1, MT1X, RPL24, LDHA, PRKD3, POLA1, ANAPC13, GALNT2, CFLAR, YWHAE, EIF4G1, ECE1, CD70, RMI2, SSBP1, GMDS, ARMCX3, MCTS1, MAP4, HMGN3, BFSP2, SERP1, SLC2A13, HUWE1, SEC61B, PQBP1, PMM2, POP5, IDH2, UBE2T, LAMTOR4, ENTPD4, DENND1A, MORF4L2, DDT, BCKDHB, BLNK, SLC7A5, EIF2S1, GPR160, CDCA7, CISD1, AHCYL1, BCL2, SMS, RBM33, TOMM5, HELLS, COA6, ACBD6, TOM1, YEATS2, RGS13, EGR1, IMPDH2, P4HA1, LAMTOR5, THYN1, DLG1, PRPF38B, RPN1, SLC44A1, DAD1, FBXW7, NDUFAF3, PTPN22, EXOSC7, NDUFB3, CCNG1, AP1S1, MAN1A1, CAPN7, TFDP1, ENTPD1, NT5DC1, SEC61A1, FTSJ1, ALDOA, PIM1, DNAH7, TRPS1, OXSR1, RHOQ, APEX2, CDK6, NDUFS5, PARP3, FCRL3, RPS6KA3, PSPH, TPM2, ATP1A1, BRK1, MED14, NFATC1, RPL29, OSBPL3, TRAK1, PDK3, TRPM4, BHLHE40, GTSF1, ABHD14B, PDGFD, UQCRC1, MT-ND6, XKR6, OSBPL10, UBA5, PSMB4, DMAC1, NAMPT, MEF2B, SAT1, SNRPG, EIF1AX, ACBD3, GOT2, HSP90B1, SOX4, STAG1, TASOR, MAGED2, GSTP1, PRDX4, NAPSA, NDUFB11, ATG3, PAICS, RPL36A, SH3KBP1, OGT, MCL1, CHI3L2, NXT2, CCDC88C, CEPT1, RBBP7, MFN1, MT-ND2, TFG, SYAP1, DRAM2, CAMP, NCBP2AS2, PLBD1, TOX2, PHPT1, NRN1, CMC1, PRKCA, UBE2E2, THOC7, CD53, MCOLN2, BCAS2, PLAAT3, MAPKAPK2, BCAS1, TCF4, SRGAP2, GMPS, TRAM2, VKORC1, BIK, MT-ND4, CHCHD1, NOP10, THOC3, P2RX5, NME2, PHF5A, BCAS4, PXK, SORL1, RPS4X, RNPC3, COA4, RASSF6, MTHFD2, MTIF3, ELL3, CPVL, FCRL2, TMA16, MRPS17, PTPN2, PIEZO2, ERH, ACADM, COX20, SSR4, NDUFB5, CD44, NCBP2, PDHB, MT-ND4L, POLR2L, AHR, PTPRJ, RAB5A, NICOL1, FUNDC2, CCNL1, MCM2, PDZD11, SERTAD2, CDV3, BATF, REXO2, TRIM33, HDLBP, PDSS2, RPLP0, FOXP1, ANKRD28, NDUFB1, PRDM15, ALAS1, TESC, CAPZA1, PELI1, MDFIC, INPP5F, KIAA1217, MRPL3, ARL8B, WWC3, HDAC8, GRHPR, TXLNG, PHTF1, SNRPE, GAPDH, SLC2A5, RPL15, RPL39, CNOT10, BLM, APEH, GLS, PGAM1, MCTP2, RAB29, RNF7, SF3B6, TXNDC17, GYG1, SPCS1, MRPS25, PHF6, GATM, NIT2, OTUD5, IQSEC1, NDUFB4, ATP5ME, GNL3L, TSPYL2, SEC24D, ATP5PB, CISD2, VOPP1, TIMM17B, CNKSR2, ZNF804A, NPM1, TOPBP1, ZNRF2, TIMM8B, ARIH2, ACSF3, PIN4, PDIA6, STK39, LAGE3, UBQLN2, SEPTIN6, TEX14, LGALS3, SRSF1, MT-ATP6, PPP1R15A, HCCS, MRPL14, SERPINF1, UQCRH, NHP2, IL7, MTURN, TCEAL4, TIGIT, RPS28, MZB1, FTL, MRPL17, SNAP47, CLEC16A, LSM3, PDHA1, ARF4, RPUSD3, ARMCX6, DIAPH2, POLR2H, GSTO1, SEMA4A, ACY1, RABGAP1L, MRPL40, ENO1, NDUFC2, LMAN1, PFKP, SS18L2, ADI1, WDR77, USP9X, EBP, GNAI3, CHCHD6, NDUFA1, MBD4, DMD, CARD11, RUNX1, MRPL57, SETD5, CLEC17A, PTPRCAP, IVNS1ABP, SFXN1, SERPINB1, RAPGEF4, CDK4, AK2, TMEM263, MT-CO1, EXOSC5, TFRC, ZRANB2, ATP5PD, CUX1, PPIB, LAMTOR2, STIM2, KANK1, CSDE1, BZW2, CMTM8, NAA50, HENMT1, ROMO1, HPRT1, TMEM39A, CYSTM1, HTT, DUSP10, PCBD1, YBX1, FUT8, PSMA5, PPP2R5C, DPM3, GTF3A, UXT, P2RY8, RGS10, ITPKB, NRAS, ADA, MDM2, NME1, PRKCE, SLIRP, TBL1XR1, MT2A, BEX3, CREB3L2, RHEX, UBA1, DENND1B, SEC22B, GNL3, TXNDC11, TOB2, ARHGAP24, NKTR, STAT3, SLC16A1, ASB2, TIMCC, MRPL55, RHBDD1, NAB1, UBP1, ATP5MC1, NFKBIZ, MTA3, SLC39A11, LPXN, RAB33A, HSD17B10, TTC28, SLC9A7, SEC13, ASMTL, XBP1, ALCAM, OGG1, IKZF3, GOLGA4, CTPS2, IP6K2, GAB1, SLC9A9, KDELR2, PRDX6, TMA7, ZBTB38, PNP, PGK1, VMP1, MIF
Column: BNEO_NEO-2024-000304-mmc1.xlsx-Supplemental_Table_4-Unnamed_21

Genes (284): PRDX4, ERH, UCHL3, RANBP1, HMGB2, DCAF12, TUBA1B, MYL6, RRM2, SLC2A5, EEF1B2, RPL22L1, PPIB, FABP5, FBL, MLEC, LMAN2, BICD1, HADH, HSPA5, LGALS3, COX14, MKI67, LMAN1, SPATS2, CD27, OSBPL10, SNAPC1, PDIA3, PTGES3, HCST, SLC44A1, ISOC2, TPT1, NME2, MRPS24, PPA1, TRAP1, FNDC3A, NUSAP1, MRPL14, JCHAIN, NAP1L1, GSTP1, TESC, MRPL51, SEC11C, CALR, NDUFB4, DAD1, GSTO1, DECR2, LDHA, HSP90B1, SEC61G, UFM1, SSR4, POLR1D, CD70, DUT, PHGDH, MZT1, CRIP1, ESD, ANXA2, SND1, RPL41, RPL6, TFDP1, TXNDC11, METAP2, CAMK4, HMGB1, GAB1, MZB1, GRHPR, EBPL, PSMB4, FKBP11, NDUFS5, LSM8, IKBIP, PRDX2, KCNQ5, PELI1, MRPS35, IL10RA, HSPB1, TYMS, MME, GTF3A, MRPL12, SOX5, CHCHD2, ERC1, HNRNPA1, SNRPF, MIS18BP1, DDIT3, PDIA6, TPM2, RTN3, PRCP, ITPR2, SORL1, PCLAF, PA2G4, SARNP, DMD, NACA, EIF4B, PTPN7, TOMM5, LDHB, PAICS, DNAJB11, RPS18, TXN, RAN, FGD6, RASSF6, GCHFR, CANX, CUX1, ATP5F1D, DTX1, SLC25A3, COX5A, SERP1, THOC3, CHST11, PGAM1, RABAC1, DDOST, SHMT2, SEC61B, RIC1, USP34, C1QBP, ITGB1, FBP1, OSTC, NEDD4L, BNIP3, S100A11, ATP5IF1, MZT2A, SSR1, DNAJC15, GOT2, CCDC88A, SEC63, ZFAT, DSTN, BID, ZNF804A, ATP2A2, HDAC7, MEIS2, RBM26, RGS13, TMEM263, WWOX, SERPINA9, PDIA4, CCNG1, RAPGEF5, BLM, CDK4, GMDS, NT5DC2, UQCRH, XBP1, SRM, CKAP2, SMC4, MBNL2, ADA, MANF, KDELR2, CNPY2, GOLGB1, TMED2, RPLP1, SLC25A33, PRDX5, MAN1A1, ST14, ANKRD28, TRAPPC2L, PLBD1, RPS7, PPP1R14B, CADM1, PRKCA, CENPU, FDX1, PRDM15, DNAJC1, NDUFC2, HM13, NDUFA12, TMPO, YBX3, SLC7A1, COX6A1, TMEM208, BIK, PSMD9, CRELD2, TPI1, NDUFB11, UQCRQ, PCBP2, MAGOHB, S100A13, REXO2, MIF, ALG5, RPL7, MYL6B, S100A4, SEC24D, GAPDH, DNAJC3, NME1, ATP5MC3, TUBA1C, AHCY, KDELR1, SEC61A1, COXFA4, TCF4, USP48, ZDBF2, VEZT, PIM1, SPCS3, MTHFD2, BEX3, ATF5, MT1X, ATP5F1B, CUTA, CDCA7, AP3S1, RPLP0, SSR3, SRSF9, TMBIM6, ENO1, PPP1CC, EXOSC8, TMEM106C, PHAX, CDK2AP2, CD63, TBL1XR1, DENND6B, MTDH, NDUFA11, NPM1, MYDGF, EML6, RPN1, FAM241A, MRPL57, MT2A, FTL, P4HB, MEF2B, CCT2, SETDB2, RPS5, STT3A, TMEM258, C12orf57, IER3IP1, RFC1, SDF2L1, TAF4B, BRI3BP, RPL12, SUGT1
Column: BNEO_NEO-2024-000304-mmc1.xlsx-Supplemental_Table_4-Unnamed_25

Genes (444): ADAM28, CAPNS1, IRF8, PHF3, ARPC1B, MCUB, RBM38, RPL30, FKBP8, UBC, CCNH, SH3BGRL, MAP3K8, UCP2, TRIM22, FCER2, ATP6V0C, DEGS1, HNRNPA1, HLA-F, TSPAN3, TSTD1, CD53, SNAP23, DDX3X, CD52, BIRC3, DBI, PRNP, POLD4, TGFB1, CR2, RGS2, PTPN6, PABPC1, LYL1, IL2RG, HLA-DOA, LIMD2, TMA7, CDK2AP2, ITGA4, BCL3, UBA1, RBM3, SYNGR2, TAF10, HLA-DPB1, VASP, NPC2, RPL37, MSN, SPI1, LMO2, SUMO2, CSK, ACTG1, RGS16, MT-ATP8, CDKN1A, GNG2, CHD1, DNAJB1, IL16, JCHAIN, CD99, FAU, OSER1, SMIM14, VPREB3, SNX29, NDUFA11, RAB1B, HLA-DPA1, CORO1A, PARP14, CD69, RHOG, ARHGEF1, HLA-C, RAB11FIP1, SRP14, RPS21, JUN, TAP2, CD74, TRIM38, CD79A, ARHGDIA, PFN1, RPL31, RGS19, GPR183, MS4A1, RPS27, ITGB2, POLR2L, KGD4, CD164, IER2, CD48, JUND, UBE2J1, SASH3, SLC44A2, CCND3, VAMP2, FOSB, ALOX5, CDKN1B, DCXR, JUNB, MYH9, WAS, ABRACL, HVCN1, NEDD9, ROMO1, UBXN1, APH1A, GADD45B, LYSMD2, GNAI2, FERMT3, CD83, NR4A3, YPEL3, ALG13, DDIT4, MAPK1IP1L, IFI30, SLC2A3, ARL6IP5, SYPL1, SF3A1, RPL19, GPS2, REEP5, COPE, FCRLA, AREG, ALDOA, EEF1A1, DAZAP2, ARHGAP9, SEPTIN1, VEGFB, HERPUD1, CSRNP1, SNX3, ECH1, KRT10, SELL, PCBP1, PABPN1, BAX, RSL24D1, GCHFR, MRPL52, RNASET2, IRF9, BST2, NDUFS7, CYBA, ANAPC16, FOS, IGFLR1, STX5, CD55, NDUFA1, HLA-DRB5, HLA-DMB, GUK1, XBP1, CXCR4, TRABD, GYPC, GNG7, ACAP1, PIM3, WIPF1, FXYD5, DUSP1, PPDPF, MARCKSL1, SERPINB1, GRK2, RASGEF1B, RNASEK, ELOVL5, LAPTM5, EID1, LBH, CNPY3, BTG2, CDK5RAP3, FCMR, HSPA8, IDI1, CXCR5, SELENOK, KMO, CNN2, CREM, SDHD, TPM4, RPS26, CCNDBP1, MAT2B, KLHL5, CAPZB, NSMCE3, HLA-DRB1, FTL, CD19, ZFP36L1, SRGN, GDI2, BRD2, NCF4, ANXA6, CD37, CYBC1, GPR18, CNBP, PSMB6, CHMP1B, ARF5, MT-ND4L, HMGB2, CD22, DRAP1, SMDT1, LAT2, DUSP2, SIPA1, CDC37, CD24, TXNDC5, RAC2, CD72, SF1, SIAH2, YPEL5, HIF1A, HNRNPA0, ATP6V1G1, SERF2, SUB1, CYB5R3, MAP2K2, NDUFAF3, B2M, ICAM3, DCK, MYL12A, UTRN, SEPTIN9, IFITM2, RGS1, NR4A2, HNRNPL, PTPRCAP, EMP3, VPS28, DNPH1, GRK6, PTK2B, DUT, TRAF4, RPL14, LSP1, FAM3C, NOP53, SF3A2, PSMB10, COX6C, RPL34, YWHAZ, CIAO2A, TRMT112, MX1, BTG1, SARAF, EEF2, MT-ND6, SYTL1, NFKBIA, HLA-DQB1, TXNL4A, RANBP2, FCRL1, RHOA, COX8A, WDR1, PRDX5, LY9, RPN2, TENT5C, NFKB2, PLEKHO1, CLIC1, MAGOH, EIF1, SERINC1, CD47, AMBRA1, PHACTR1, ALYREF, LTB, SH3BGRL3, NR4A1, MYL12B, CNPPD1, NAPA, HLA-DRA, SOCS3, CYBB, PTPN22, TMSB4X, RAD23A, IL4R, TAGAP, WDR74, CHLSN, AKIRIN2, MRPL54, CIITA, C12orf57, PGAM1, OTUB1, S100A6, SQSTM1, PARVG, SMAP2, RPL38, CCNI, SERTAD1, ANAPC11, HLA-DMA, CRIP1, SCAND1, PDIA3, SNX5, EZR, TMC6, RPL32, SELENOF, PDE4B, ISCU, WDR83OS, HMGN1, KDM6B, GABARAP, SAT1, EEF1B2, ZFP36L2, SAMSN1, EMD, HCLS1, BLOC1S6, CTDNEP1, HLA-E, EEF1D, GNA13, SHKBP1, CFL1, NRARP, GPSM3, IFITM1, TRAPPC1, PRDX2, KLHL6, AP1B1, BTK, SEC62, COX7A2, TBC1D10C, GNB2, STK17B, PSAP, NDUFB9, SERPINB9, LAPTM4A, IER5, PRPSAP2, NDUFB4, SOCS1, TLE5, CSNK2B, TNFRSF14, CD40, NSD3, HLA-DQA1, KLF2, MALT1, ARLN, EVI2B, SNX9, ZFP36, EAF2, IRF1, SELENOH, COX6A1, TUBA1A, RASGRP2, NDUFC1, HSH2D, OXA1L, OAZ1, PNRC1, LRRFIP1, ARF6, ZNF331, MBP, SNX2, RNF19A, ARHGDIB, CYTIP, HLA-DOB, RAB4B, OFD1, BCAS2, TSC22D3, SYVN1, EWSR1, KLF6, ARRDC2, MRPS7, RAB11B, HLA-A, GPX4, RNPS1, UBE2B, NCF1, BANK1, CTSZ, ACTB, TMSB10, FTH1, VPS37B, CIRBP, EVL, GNAS
Column: BNEO_NEO-2024-000304-mmc1.xlsx-Supplemental_Table_5-Unnamed_1

Genes (451): GRK2, LBH, TAF10, DBNL, CR2, GPR18, HLA-A, HSP90AA1, DCXR, CD74, PGAM1, HNRNPA2B1, FCRLA, SPINT2, FTH1, STK17A, SELL, STRBP, IL16, MAT2A, NDUFA3, BCAS4, CD22, LIMD2, SLC44A2, GSTK1, RPL30, TAP2, DUSP1, EZR, EMP3, CAPZB, DDX5, JUN, CNBP, TMEM259, SYTL1, MS4A1, TSTD1, LAT2, ARHGDIA, COTL1, HCLS1, CD52, MARCKSL1, CHMP1B, CCND3, SSH2, NR4A1, ALYREF, CD47, RASGRP2, HLA-DOB, ZFP36L2, SLBP, SIAH2, HLA-F, TPM4, RNASET2, VPS37B, GABARAP, UTRN, CTDNEP1, HLA-DPB1, KDM4B, PTK2B, CRIP1, PIM3, ZNF107, CD81, HMGN1, GABARAPL2, MACF1, UBC, MYO1E, BLOC1S6, WDR74, DNAJA1, ARHGAP9, FOS, CYBC1, CHORDC1, DPP7, TAGAP, EEF2, MAP4K1, SH3BGRL3, ARPC4, POU2AF1, PIK3AP1, RPL22, HMGA1, ARF6, CD99, CXCR4, TRAPPC1, PPP1R18, NCF1, PSIP1, CSRNP1, NR4A2, HLA-DRB1, SPI1, SHKBP1, HLA-DQA1, RPS26, CREM, SFPQ, SASH3, MYL12B, JAZF1, HLA-DRB5, TENT5C, MAPK1IP1L, TMC6, CHD1, UBXN1, NSMCE3, OSER1, UCP2, CDKN1B, UBE2E2, TMED9, TMA7, GADD45B, ZNF331, NRARP, REL, CD19, CD24, PNRC1, ICAM3, PARP14, COX6C, CDC37, CKS2, INSIG1, ZFP36, KDM6B, ARF5, DGKD, PRDX5, SRSF7, DDX39A, DRAP1, IFI30, SDCBP, EAF2, FOSB, VAMP2, TUBA1A, CDK5RAP3, GPS2, PTBP1, KMO, RAB11B, SEPTIN1, SYNGR2, TGFB1, FXYD5, HDAC1, SMARCA2, LY86, NDUFS7, FKBP8, MYH9, TBC1D10C, GYPC, ARL6IP1, UQCRC1, CDKN1A, GPR183, TSPO, CCNI, S100A10, RGS2, UBE2J1, DAZAP2, PXK, JCHAIN, PRPSAP2, EVL, CD79A, HLA-DQB1, KLF6, CMTM6, IRF8, PPP6R1, TCL1A, ITM2B, NCOR1, CIRBP, FERMT3, LY9, CD40, ECH1, GPX4, CHLSN, PFKL, GNAI2, DUSP2, HNRNPL, MT-ND6, SF3A2, HLA-DRA, YWHAB, LAPTM5, MX1, COX6A1, RHOA, BCLAF1, SRRM2, NDUFAF3, AREG, RAB11FIP1, SERTAD1, CDK14, HLA-DMB, NOP53, RBM38, ADAM28, DCK, VAMP8, ATP6V1G1, SAMSN1, ANAPC16, RBM6, IL2RG, SERPINB9, YPEL3, RHOG, ATP6V0D1, NIN, CFL1, ATP5IF1, EIF1, TNFRSF14, CD55, ZFAND5, RGS19, RPS27, STX7, TSPAN3, ALDOA, GNB2, POLD4, MYL12A, ALOX5, LSP1, GDI2, NEDD9, IDI1, SMDT1, HIGD2A, LTB, ZFP36L1, TXNDC5, ATP6V0C, STK17B, PLEKHO1, ANXA6, BRD2, ARHGEF1, BCAS2, SNX3, SNX29, CYB5R3, ACAP1, TRIR, BOD1L1, JUNB, HNRNPA0, TUBA4A, SEPTIN9, ALOX5AP, PHACTR1, GPSM3, SELENOK, IGFLR1, PPP2R1A, SNX9, AP1B1, CYTIP, IFITM1, CORO1A, FCRL1, HLA-DOA, HVCN1, IRF1, IER2, HLA-DMA, PTPRCAP, EEF1D, RANBP2, CD53, SF3A1, GRN, HLA-C, TERF2IP, ACTB, CYBA, GGA2, DNMT1, PPP1CA, PRNP, REEP5, BTG1, OTUB1, CSTB, ASAP1, CNPY3, MALT1, FCER2, PYCR2, DBI, LAPTM4A, DDIT4, DNAJB1, EIF2AK3, ATP5F1E, TMSB10, SOCS1, CALR, TUBB4B, SERPINB1, CD69, PDE4B, RAC2, PABPN1, COX8A, RAB4B, YWHAZ, ARRDC2, CNPPD1, SQSTM1, CYB561A3, BIK, SYPL1, SP110, LCP1, ARHGDIB, MAT2B, BCL6, ARPC1B, CD83, SMIM14, NCF4, WDR1, NFKB2, MT-ND4L, NPC2, WAS, PARVG, SNX8, PFN1, FCMR, MAP3K8, CAP1, CLIC1, HERPUD1, MEF2C, UBE2S, VPREB3, IRF9, TLN1, LRRFIP1, ITGB2, RGS1, SYVN1, NSD3, FAM3C, ATP2A3, SMCHD1, RNASEK, RPL19, ABRACL, CXCR5, FAU, CD37, EIF4A3, DEGS1, PSMB10, NR1H2, CIAO2A, CSK, SOCS3, STAP1, LMO2, GNAS, MAZ, PSAP, LDLRAD4, YPEL5, NAPA, HSPH1, DNAJB6, HLA-B, HMGN2, CD72, HLA-DPA1, RAB1B, TPD52, CNN2, FDFT1, RHOH, PPDPF, GNG7, EWSR1, HSH2D, SIPA1, GRK6, MYBL2, STX5, SELENOT, SNX2, SUB1, IL4R, FOXN3, RPL18A, IMPDH2, SLC2A3, TSC22D3, AUP1, RASGEF1B, RPS21, RSRP1, CD164, TRIM28, ELF1, JUND, RPS12, SARAF, VEGFB, TLE5, LYL1, CTSZ, PTPN6, HLA-E, NR4A3, KLF2, MT-ATP8, SERINC1, MCUB, SF1, PABPC1, PPIA, HSPA8, B2M, SAT1, VIM, EVI2B
Column: BNEO_NEO-2024-000304-mmc1.xlsx-Supplemental_Table_5-Unnamed_5

Genes (444): SLC25A6, TPD52, UBE2A, CD47, HLA-C, VPS37B, PTPRCAP, SNX3, LAPTM4A, FTH1, UCP2, HLA-DMA, ICAM3, ALG13, TKT, EEF2, DCXR, RBBP7, EIF2AK3, CD82, ARF5, IRF1, CD53, SYPL1, RPL30, SRP9, CIRBP, NDUFA11, IER2, CD164, NSMCE3, CCNI, EIF4A3, RPL41, BCAP31, NCF1, SOCS3, CDC37, TUBA1B, ATP6V1F, FKBP1A, EIF1, PPP2CA, MLF2, PABPC1, FOS, ITGB2, BLOC1S2, FDFT1, PTMA, UBALD2, LTB, ADAM28, RPL22L1, LSM10, PHB2, EMD, SYNGR2, KLHL5, HMGA1, CSK, WDR83OS, CXCR4, HNRNPA1, VEGFB, NANS, CR2, RNASEK, ARHGAP9, ARRDC2, MAF1, ARHGDIA, FCMR, EIF5, GRK6, MKNK2, TECR, FKBP8, RGS2, SASH3, ATP6V0B, MALT1, EZR, PIKFYVE, GPR18, ATP6V1G1, PABPN1, GRK2, HMGN1, HLA-DPA1, BRD2, CD79A, RALGPS2, SIAH2, MX1, WAS, CNIH1, HIGD2A, LSP1, ATP6V0C, TCL1A, IL2RG, IL4R, ARPC4, BST2, GPSM3, RPL34, FCRLA, SPTAN1, DGKD, STRBP, AMBRA1, RGS16, NR4A1, IRF8, IDI1, SELENOT, SSR2, TBC1D10C, MYH9, ROMO1, ALYREF, LAT2, DNAJB1, IGFLR1, RBM3, GCHFR, SLBP, PIK3AP1, RPL36, MSN, PPIB, RPL8, DUSP2, P4HB, CYBB, JCHAIN, RPL29, ALDOA, CYB5R3, NIN, REL, TMEM259, HLA-A, SERF2, DDX24, TUBB, RSL24D1, HLA-DRB5, AUP1, ALOX5, HDAC1, ACTB, GHITM, CD19, CD55, EAF2, ARL6IP5, ANXA6, ALOX5AP, DEGS1, PIM2, HSPA8, RBM38, SSR4, TSC22D3, POLD4, RGS1, PRNP, PCM1, REEP5, MAP2K2, CNN2, ASAP1, ATP2B1, NDUFA7, BMP2K, TGFB1, CCDC85B, MGMT, SLC2A3, NFKB2, SMIM14, HLA-B, RAB11B, ANAPC11, COX6A1, LIMD2, STAG3, NDUFS7, RBBP4, BCL6, LAPTM5, VPS28, PCBP1, PYCR2, SF1, CPNE3, HVCN1, OTUB1, PGAM1, PRDX2, CD69, HNRNPL, DAZAP2, LMO2, FAM107B, PNISR, CDKN1A, RPL18A, YWHAZ, RASGEF1B, MZB1, SOCS1, BLK, TCP1, NR4A2, TAGAP, CD22, SERTAD1, PTK2, HLA-DOB, RPLP0, BLOC1S6, ZFP36L2, LYL1, SF3A1, SKP1, SYVN1, YPEL3, SERP1, SPI1, JUND, PFDN5, MT-ATP8, TSPAN33, XBP1, TAGLN2, HSPH1, OXA1L, TUBB4B, SHMT2, TRIM28, JUNB, APH1A, CYB561A3, ELOVL5, LSM8, CHLSN, SNX2, NDUFB2, UBE2J1, HLA-E, BIK, CDKN1B, CLIC4, NDUFV1, SFPQ, BIRC3, GDI2, GUK1, YPEL5, HLA-DQA1, RNF19A, PTPN6, COTL1, SIVA1, BCAS4, PPP1CA, MAP3K8, CD24, IFITM1, RPS12, RALY, FCER2, GYPC, OSER1, CNPPD1, CSTB, BRI3BP, EIF1B, SIT1, MARCKSL1, TNFRSF14, CALR, FAM3C, POLR2E, FAU, CXCR5, AP1B1, EEF1A1, SF3B4, HSP90AA1, CD37, ACTG1, GSTK1, ARL6IP4, PTK2B, EMP3, HLA-DRA, EWSR1, OAZ1, TSPAN3, DUSP1, LSM4, B2M, ATP6V0D1, GAPDH, RPL10, CHMP1B, CFL1, ARF6, GPX4, PNRC1, EEF1D, SAT1, CUTA, MEF2B, RAC2, FXYD5, TUBA1A, SYTL1, GSTP1, CD81, SEL1L3, HLA-DPB1, PITPNC1, RHOG, JUN, RANBP2, CIAO2A, PIM3, SNAP23, PPP2R1A, PPDPF, CD52, ZFP36L1, GNG7, RGS13, LCP1, UBXN1, DBNL, CORO1A, DBI, LY9, CD79B, RPS21, SF3A2, NDUFB11, ARLN, GGA2, SARAF, C12orf57, SELENOK, PPP3CC, CKS2, ZFP36, TCEA1, ABRACL, CSRNP1, UTRN, MT-ND6, RFTN1, RPS26, ITGA4, BSG, HLA-DQB1, RPS28, GADD45B, RPL12, HMGN2, SELENOH, RRAS2, HNRNPA0, MYBL2, CDK2AP2, CD83, TENT5C, TRIR, PXK, TMSB4X, SH3BGRL3, FADS3, DDIT4, WTAP, SFT2D1, FOSB, NRARP, CD40, MT-ND4L, CYTIP, HIF1A, TMC6, SNED1, CYBC1, SERINC1, TAF10, UVRAG, RPN2, TMEM123, TPI1, ARHGEF1, HERPUD1, SRSF2, POLR2L, RPL32, DNAJC15, CD72, RAB1B, TXNDC5, SOD1, CCND3, CRIP1, GPR183, BTG1, HLA-DMB, TRABD, CD74, NDUFAF3, DDOST, DPP7, TCF3, PRDX6, IMP4, SSBP2, DCK, MS4A1, PTPN18, GPI, BCL7A, RPL35A, COX8A, EIF3F, KLF2, VPREB3, STAP1, HLA-DRB1, UBC, SEPTIN1, HSPA5, IFI30, PFKL, RPS4X, TNFRSF13C
Column: BNEO_NEO-2024-000304-mmc1.xlsx-Supplemental_Table_5-Unnamed_9

Genes (354): RPS4X, CHMP1B, HLA-DRB5, B2M, TMC6, NR4A2, LAPTM4A, TRAPPC1, RPS26, HLA-A, TSC22D3, SERTAD1, ATP6V0C, SAT1, SFT2D1, RPL13, HLA-DPB1, RASGRP2, FDFT1, IRF9, EEF1A1, ARHGDIB, PTPRCAP, BST2, NRARP, WAS, TUBA4A, MZT2B, TSPO, RPL10, VASP, EEF1B2, PFKL, LSP1, MAT2B, ARHGEF1, ALOX5, CRIP1, HMGN1, PDE4B, VAMP2, UBE2J1, RPS12, RPL30, RPL41, RPS23, CD81, PCBP1, MAP3K8, LIMD2, SYTL1, TRIM22, OXA1L, PRDX5, IFITM1, TAP2, CNBP, GPSM3, RHOG, CIAO2A, NDUFS7, CSK, ISCU, PSAP, DBNL, FAM3C, BIRC3, BANK1, SASH3, GPR183, SELENOK, LTB, NR1H2, RASGEF1B, LAPTM5, SHKBP1, ANXA6, FOSB, CORO1A, OSER1, CD55, TSPAN3, GRN, TAPBP, CD79A, DNAJB1, RABAC1, CNPY3, TAGAP, LMO2, FKBP8, SF1, FCRLA, SMIM14, HCLS1, TMSB4X, ARL6IP5, HLA-F, MX1, BMP2K, RAC2, SNAP23, NCF1, STAG3, PGAM1, LY86, GNB2, BACC1, SARAF, HVCN1, DPP7, ALDOA, INSIG1, CCND3, HLA-DRA, ZFP36L2, SH3BGRL3, GPR18, PARP14, PABPN1, SELENOF, HLA-DMA, SPI1, MYL12A, EEF1D, SAMSN1, BLOC1S1, EMP3, CNN2, VPREB3, WDR1, CAPZB, SLC2A3, NFKB2, FTH1, MALT1, ICAM3, RPL18A, IRF1, PLEK, ARPC1B, TGFB1, ITGB2, YPEL5, DUSP1, SYVN1, HNRNPL, AMBRA1, STX7, HLA-DQA1, ZFP36, CYB5R3, BAX, ARF5, ITGA4, MS4A1, CD74, SYPL1, GNAI2, CYBB, DDIT4, MLF2, CXCR4, GSTK1, RAB11B, IDS, TRAPPC5, CDKN1A, RPS27, GSTP1, EMD, SERPINB1, CSTB, GADD45B, MT-ND4L, SH3BGRL, CSRNP1, CYTIP, ZFP36L1, PTPN6, EVI2B, RGS19, CYB561A3, EWSR1, FAU, EAF2, PPDPF, YPEL3, HLA-DQB1, CNPPD1, ITM2B, CD99, SERINC1, TAGLN2, SOCS3, PFDN5, PNRC1, SDHD, SF3A1, MT-ATP8, GAPDH, SNX3, MAP2K2, TNFRSF14, TAF10, TLE5, RAB1B, RPL19, MYH9, CDK5RAP3, ACTB, CD53, CHLSN, POU2AF1, RNASET2, AUP1, CD40, KLF2, CIB1, DDOST, IGFLR1, COX6A1, HLA-E, SNX2, SF3A2, VPS37B, CD52, CD48, COTL1, TMSB10, CD37, LAT2, JUND, CUTA, RPL34, GABARAP, GUK1, RPS15, EEF2, PFN1, TUBA1A, SPINT2, TAF1D, NR4A1, HLA-DRB1, SELL, CD24, PABPC1, RPL36, IER2, ARHGAP9, SYNGR2, IL16, HLA-DPA1, RPS25, ATP5MC2, EIF1, PIM3, RBM38, RPS3A, CD69, MSN, CFL1, ARPC3, NSMCE3, CYBA, PARVG, RPS19, RPL32, FXYD5, KLF6, PPP2R1A, HLA-DMB, MT-ND6, SMDT1, LY9, LMBRD1, ABRACL, MAP4K1, TCF25, FOS, DCK, CDC37, CXCR5, UXT, JUNB, ADAM28, RPLP0, DRAP1, CDKN1B, FCER2, RPL31, UBAC2, RPL11, LRRFIP1, RPS9, RPS21, FCMR, OTUB1, GPX4, RPL35A, CD83, RNASEK, RPL28, EZR, IL2RG, UBXN1, BTG1, GABARAPL2, TENT5C, AP1B1, C12orf57, CD19, FTL, ARRDC2, ACAP1, OAZ1, TRABD, UBE2A, NOP53, BCAP31, ALOX5AP, SIPA1, IMP4, CD47, LYL1, COMMD6, JCHAIN, EVL, HLA-B, CR2, PSMB10, GNG7, HNRNPA0, DAZAP2, IFI30, GRK6, HLA-DOB, POLD4, UTRN, CPNE3, DCXR, TBC1D10C, UBC, PRNP, PTK2B, COX8A, CD22, CLIC1, UCP2, HSPA8, SEPTIN1, SLC25A6, MYL6
Column: BNEO_NEO-2024-000304-mmc1.xlsx-Supplemental_Table_5-Unnamed_13

Genes (377): IGFLR1, EMP3, CSK, HLA-DPB1, CREM, YPEL3, MALT1, DENND4A, PSAP, PRPF8, ALG13, PTPRC, SAT1, SMIM14, TRIM22, INSIG1, SERPINB1, SELENOH, TRAPPC1, CD40, RPS26, LAT2, UBE2B, SRPRA, CDKN1A, ELF1, ITGA4, RNASET2, SEL1L3, CNPPD1, STK17B, CIITA, BST2, GRB2, TNFRSF14, HLA-DOA, CSRNP1, MACF1, DBI, PPP3CC, EIF2AK3, GNA13, LTB, SFT2D1, ATP6V0D1, UBXN4, ZFP36, RPL26, GNG7, SEPTIN6, RASGEF1B, WASHC4, SLC25A6, GNAI2, COMMD6, HLA-DQB1, LMO2, STK17A, PPP1R18, IDS, TAGAP, SIPA1, LYL1, SNX29, SNAP23, HLA-DMA, ADAM28, CD24, FOSB, UCP2, CLIC4, LIMD2, KDM6B, SIPA1L1, SYVN1, CD53, SAMSN1, CD74, RHOH, CDC37, LRRFIP1, STAG3, FERMT3, BTK, HLA-F, UBE2J1, NCF4, BCL2A1, IRF1, ARHGAP9, NCF1, ALOX5, CLIC1, CXCR5, ACAP1, SERTAD1, FAM3C, TXNDC5, TUBA4A, CHLSN, TMBIM4, BACC1, SYNGR2, SNX8, BTG1, SERPINB9, HERPUD1, HIF1A, ICAM3, TPM4, IFITM2, FCMR, TUBA1A, HLA-DPA1, ZNF331, ACTB, FAM107B, RPS12, MAPK1IP1L, MX1, VAMP2, NFKB2, IL4R, SOCS3, PIM3, STK4, LCP1, VPREB3, KLF6, BANK1, SIAH2, CCND3, SNX17, CCNI, HLA-DOB, ZFP36L1, MS4A1, LY86, DNAJB1, EEF1A1, MZB1, MAP3K8, STRBP, PTPN22, EVL, HMGN1, SEPTIN1, CYBA, SLC2A3, HLA-DRB5, MAP4K4, ANXA6, JCHAIN, LY9, UBC, B2M, HLA-C, TERF2IP, PFKL, FCRL1, ATP6V0C, PARVG, CD55, ZFAND5, HLA-DRA, TAP2, GABARAP, AREG, UTRN, MT-ND3, CTDNEP1, CD37, CYB561A3, ABRACL, DUSP1, STAP1, PARP14, SYTL1, RGS16, KMO, ITGB2, FXYD5, CHD1, ELOVL5, KLF2, MGAT5, MYH9, AMBRA1, RPS27, SNX3, CMTM6, NGLY1, JUNB, DAZAP2, BTG2, TAP1, HVCN1, DBNL, NR4A3, STX7, TBC1D10C, GCHFR, CYCS, XRCC6, RNASEK, VPS37B, NSMCE3, SERINC1, SSBP2, TSPAN3, COBLL1, PFDN5, GPR183, MEF2C, LAPTM4A, SARAF, LMBRD1, GPS2, RGS1, OAZ1, AUP1, CPNE3, BIRC3, HMGB1, SELENOK, YPEL5, DDX5, TENT5C, TMSB10, GRK6, DEGS1, TTC19, CR2, ZFP36L2, EIF4A1, YWHAB, LDLRAD4, BACH2, GNG2, RGS19, LSP1, PRPSAP2, SASH3, TMEM156, JUND, SPI1, CD81, RGS2, CYTIP, AKIRIN2, FCER2, IRF9, RHOG, EZR, RAB4B, HLA-E, ISG20, RPS29, MARCKSL1, HLA-DRB1, HLA-DQA1, UQCR11, RAB11FIP1, YWHAZ, CLEC2D, ALOX5AP, CD79A, CDKN1B, GGA2, DNMT1, EIF1, EAF2, CD99, RNF19A, PMAIP1, NIN, DNAJC10, IFI30, WIPF1, CAP1, IDI1, FOXN3, ATP8A1, REL, NR4A1, ITM2B, KLHL5, FTH1, SELL, CD52, PDE4B, RRAS2, NCOA3, CDK14, SF3A1, ATP2B1, CD69, CYB5R3, IRF8, TSC22D3, CD22, HLA-DMB, TNFRSF13C, BORCS5, PRNP, SF1, RANBP2, IFITM1, PSMB9, SOCS1, WAS, ARRDC2, LY75, SWAP70, ARHGDIB, TAPBP, CD48, P2RY8, TRIM38, TPD52, CXCR4, RAB8B, RBM38, TMC6, RABAC1, TSPO, CYBB, CD83, SNX2, ARF5, ARHGAP25, MSN, FOS, GLCCI1, OSER1, HDAC1, POLD4, AP1B1, UBB, STX5, DUSP2, CD19, IQGAP1, GCC2, FKBP8, NR4A2, PNRC1, CIRBP, HLA-B, EVI2B, BLOC1S6, TRIR, RAC2, ST8SIA4, CORO1A, SMDT1, GYPC, HLA-A, CHMP1B, IL2RG, DDIT4, EMD, ARLN, UBXN1, RPL22L1, SNX9, GPSM3, IER2, ATP6V1G1, GPR18, HNRNPA0, FADS3, SYPL1, PPDPF, NRARP, BCAS2, NFE2L2
Column: BNEO_NEO-2024-000304-mmc1.xlsx-Supplemental_Table_5-Unnamed_17

Genes (299): AMBRA1, EMP3, DOCK8, HLA-DPA1, NR4A1, HDAC1, WASHC4, SIPA1, BACH2, BIRC3, HLA-DRA, TUBA1A, CD40, SOCS3, CAP1, CPNE3, LMO2, GNG7, HLA-DRB1, ACAP1, SMCHD1, TOX, PTK2B, BMP2K, PITPNC1, GLCCI1, SNU13, ADK, MGAT5, RASGRP2, DNAJA1, GPSM3, DDIT4, RNF19A, TPT1, PTPN6, SYNGR2, RUBCNL, STAG3, LYL1, RPS11, YWHAZ, GRK6, VIM, VPS37B, IL4R, FTH1, ADAM28, MX1, SH3BGRL3, SNX9, CD48, PMAIP1, JUNB, HLA-A, MARCKSL1, AREG, SERTAD1, HERPUD1, PIM3, YPEL5, PLEKHO1, FERMT3, RGS16, SYPL1, EEF1D, CCND3, MCUB, XRCC6, RAB4B, BOD1L1, TSPO, DBNL, IFITM2, CXCR4, LIMD2, RANBP2, FCMR, KLHL5, CHST11, LSP1, CDKN1B, GGA2, RAPGEF5, UCP2, CD37, TMSB4X, CD22, HLA-C, NRARP, NOP53, MAP3K8, PNRC1, HLA-DOB, CD55, CD24, CORO1A, FXYD5, RPS26, HSPH1, TPM4, TMC6, CYB561A3, WDFY4, CYTIP, DPP7, NSMCE3, AP1B1, ALOX5, DUSP1, HLA-DRB5, EZR, PRPSAP2, SETBP1, CD52, IDI1, CD83, MACF1, KLF6, TLN1, CHD1, ACTG1, JAZF1, STAP1, BANK1, RRP7A, STK17B, NCF1, TAGAP, HLA-DQB1, MYH9, HMGN1, S100A10, MAP4K4, ZFP36L2, NEDD9, HLA-F, TGFB1, SWAP70, DDX39A, HLA-DQA1, DENND4A, CD69, DNAJB1, UTRN, UBXN1, NR4A2, LTB, LCP1, ELF1, HLA-DOA, CD19, DAZAP2, CD74, ZC3HAV1, CD72, CYBA, ARHGEF1, RB1, SPI1, FOSB, MBNL1, RRAS2, IRF1, HMGB1, RHOH, LAT2, SNX2, SSH2, RASGEF1B, ALOX5AP, ARHGDIB, ITGA4, RELB, RUNX3, IFITM1, WTAP, SMDT1, HVCN1, KLF12, CDK14, CYB5R3, TCL1A, ARRDC2, MYL12A, KDM6B, ITGB2, TNFRSF13C, CIRBP, TRABD, ELOVL5, CUL3, CAPZB, HNRNPA0, KLF2, GADD45B, IER2, BTG1, CCNI, CD79A, OSER1, REL, UVRAG, PFKL, BCL7A, KMO, BORCS5, SMIM14, ZNF331, STRBP, UBC, MS4A1, CYBB, PARVG, ZFAND5, SARAF, ATP2B1, EVI2B, HLA-B, BLOC1S6, TPD52, BPTF, HLA-DPB1, CALM1, EIF1, SELL, EIF3F, TBC1D10C, MEF2C, SNX29, EVL, FOXO1, PIP4K2A, ACO2, HLA-E, ABRACL, CNPY3, FCRLA, TSPAN3, PARP14, ANKRD44, EAF2, B2M, CDKN1A, CFL1, NCOA3, MALT1, PDE4B, MYCBP2, BCL11A, CLIC4, PRNP, RPL13A, LY86, LRRFIP1, PLEKHG1, CD99, FOS, LRCH1, TSTD1, RHOG, STK17A, ATP6V1G1, ANXA6, SLC2A3, GPR183, HLA-DMB, DGKD, FAM3C, CXCR5, CHMP1B, GYPC, GNA13, ARPC3, FCHSD2, STX7, PLEK, INTS6, FCER2, PDE7A, HLA-DMA, JUND, RBM38, PFDN5, CREM, LAPTM4A, LY9, SF1, ACTB, ITM2B, RPS3A, ASAP1, COBLL1, GPR18, SSBP2, ARL6IP4, FCRL1, TSC22D3, OAZ1
Column: BNEO_NEO-2024-000304-mmc1.xlsx-Supplemental_Table_5-Unnamed_21

Paper: PMC12082138 (part 2 of 3)
